Paper: PMC10959925
Gene lists read by software from the paper's tables and supplementary files (Rummagene). Names were converted to human gene symbols, whatever the organism studied; row order is not kept.

Column: 41467_2024_46884_MOESM1_ESM.pdf-21-Reaction
Genes (7): C2, C6, C4A, C9, C3, C5, C7
